Paper: PMC10020191
Gene lists read by software from the paper's tables and supplementary files (Rummagene). Names were converted to human gene symbols, whatever the organism studied; row order is not kept.

Column: Table3.xlsx-ImmDEGs-Unnamed_0
Caption: Click here for additional data file
Genes (1243): A2M, ABCC4, ACKR1, ACKR2, ACKR3, ACKR4, ACO1, ACTA1, ACVR1B, ACVR1C, ACVR2A, ACVR2B, ACVRL1, ADAR, ADCYAP1R1, ADIPOQ, ADIPOR1, ADIPOR2, ADM, ADM2, ADRB1, ADRB2, ADRM1, AEN, AGER, AGRP, AGT, AGTR1, AGTR2, AHNAK, AIMP1, AKT1, AKT2, AKT3, ALB, AMBN, AMELX, AMHR2, ANGPT1, ANGPT4, ANGPTL1, ANGPTL2, ANGPTL3, ANGPTL4, ANGPTL6, ANGPTL7, ANXA6, AP3B1, APLN, APLNR, APOBEC3C, APOBEC3F, APOBEC3G, APOD, APOH, APOM, AQP9, AR, ARAF, AREG, ARG2, ARRB1, ARTN, AVP, AVPR1A, AVPR1B, AVPR2, AZGP1, AZU1, B2M, BACH2, BCL10, BDNF, BECN1, BID, BIRC5, BLNK, BMP1, BMP10, BMP15, BMP2, BMP3, BMP4, BMP5, BMP6, BMP7, BMP8A, BMP8B, BMPR1A, BMPR1B, BMPR2, BPHL, BPIFA1, BPIFA2, BPIFA3, BPIFB1, BPIFB2, BPIFB4, BPIFB6, BPIFC, BRAF, BRD8, BST2, BTC, BTK, C3, C3AR1, C5, C5AR1, C5AR2, C8G, CACYBP, CALCA, CALCB, CALCR, CALCRL, CALR, CAMP, CANX, CARD11, CASP3, CAT, CBL, CBLB, CBLC, CCK, CCL1, CCL11, CCL13, CCL16, CCL17, CCL18, CCL19, CCL2, CCL20, CCL21, CCL22, CCL23, CCL24, CCL25, CCL26, CCL27, CCL28, CCL4, CCL5, CCL7, CCL8, CCR1, CCR10, CCR3, CCR4, CCR5, CCR6, CCR7, CCR8, CCR9, CCRL2, CD14, CD19, CD1A, CD1B, CD1C, CD1D, CD1E, CD209, CD22, CD244, CD247, CD28, CD320, CD3D, CD3E, CD3G, CD4, CD40, CD40LG, CD48, CD70, CD72, CD74, CD79A, CD79B, CD81, CD86, CD8A, CD8B, CDC42, CDH1, CDK4, CDNF, CELA1, CER1, CETP, CGA, CHGA, CHGB, CHIT1, CHP1, CHP2, CHUK, CIITA, CKLF, CLCF1, CLDN4, CLEC11A, CLEC4M, CMA1, CMKLR1, CMTM1, CMTM2, CMTM3, CMTM4, CMTM5, CMTM6, CMTM7, CMTM8, CNTF, CNTFR, COLEC10, COLEC12, CORT, CR2, CRABP1, CRABP2, CREB1, CRH, CRHR1, CRHR2, CRIM1, CRLF1, CRLF2, CRLF3, CRP, CSF1, CSF1R, CSF2, CSF2RA, CSF2RB, CSF3, CSF3R, CSH1, CSHL1, CSK, CSPG5, CSRP1, CST4, CTF1, CTLA4, CTSB, CTSE, CTSG, CTSL, CTSS, CX3CL1, CX3CR1, CXCL1, CXCL10, CXCL11, CXCL12, CXCL13, CXCL14, CXCL16, CXCL17, CXCL2, CXCL3, CXCL5, CXCL6, CXCL8, CXCL9, CXCR1, CXCR2, CXCR3, CXCR4, CXCR5, CXCR6, CYBB, CYLD, CYSLTR1, CYSLTR2, DAXX, DCD, DCK, DDX17, DEFA4, DEFA5, DEFA6, DEFB1, DEFB108B, DEFB114, DEFB118, DEFB119, DEFB121, DEFB123, DEFB124, DEFB125, DEFB126, DEFB127, DEFB129, DEFB132, DES, DHX58, DKK1, DLL4, DMBT1, DUOX1, DUOX2, EBI3, ECD, EDN1, EDN2, EDN3, EDNRA, EDNRB, EED, EGF, EGFR, EIF2AK2, ELANE, ELAVL1, ELN, ENDOU, ENG, EPO, EPOR, ERAP1, ERAP2, EREG, ESM1, ESR1, ESR2, ESRRA, ESRRB, ESRRG, F2R, F2RL1, FABP2, FABP3, FABP4, FABP5, FABP6, FABP7, FAM3B, FAM3C, FAM3D, FAS, FASLG, FCER1G, FCGR2B, FCGR3B, FCGRT, FCN2, FGA, FGF1, FGF10, FGF11, FGF12, FGF13, FGF14, FGF16, FGF17, FGF18, FGF19, FGF2, FGF20, FGF21, FGF22, FGF23, FGF3, FGF4, FGF5, FGF6, FGF7, FGF8, FGF9, FGFR1, FGFR2, FGFR3, FGFR4, FGFRL1, FGR, FLT1, FLT3, FLT3LG, FLT4, FOS, FPR1, FPR2, FSHB, FSHR, FURIN, FYN, GAL, GALP, GALR2, GALR3, GAST, GBP2, GCG, GCGR, GDF10, GDF11, GDF15, GDF2, GDF3, GDF5, GDF9, GDNF, GFAP, GH1, GH2, GHR, GHRH, GHRHR, GHRL, GHSR, GIP, GIPR, GKN1, GLP1R, GLP2R, GMFB, GMFG, GNAI1, GNLY, GNRH1, GNRH2, GNRHR, GPER1, GPHA2, GPHB5, GPI, GPR17, GPR32, GRAP2, GRB2, GREM1, GREM2, GRN, GRP, GSK3B, GUCA2A, GZMB, HAMP, HBEGF, HCK, HCST, HDAC1, HDGF, HFE, HGF, HLA-A, HLA-B, HLA-C, HLA-DMA, HLA-DMB, HLA-DOA, HLA-DOB, HLA-DPA1, HLA-DPB1, HLA-DQA1, HLA-DQB1, HLA-DRA, HLA-DRB4, HLA-E, HLA-F, HLA-G, HMGB1, HMOX1, HNF4A, HNF4G, HRAS, HRG, HSP90AA1, HSP90AB1, HSPA1L, HSPA2, HSPA4, HSPA5, HSPA6, HTN1, HTN3, HTR1A, HTR3A, HTR3B, HTR3C, IAPP, ICAM1, ICAM2, ICOS, IDO1, IFIH1, IFITM1, IFNA1, IFNA10, IFNA14, IFNA16, IFNA17, IFNA2, IFNA21, IFNA4, IFNA5, IFNA7, IFNA8, IFNAR1, IFNAR2, IFNB1, IFNE, IFNG, IFNGR1, IFNGR2, IFNK, IFNL1, IFNL2, IFNLR1, IFNW1, IGF1, IGF1R, IGF2R, IGH, IGK, IKBKB, IKBKE, IKBKG, IL10, IL10RA, IL10RB, IL11, IL11RA, IL12A, IL12B, IL12RB1, IL12RB2, IL13, IL13RA1, IL13RA2, IL15, IL15RA, IL16, IL17A, IL17B, IL17C, IL17D, IL17F, IL17RA, IL17RB, IL17RC, IL17RD, IL17RE, IL18, IL18R1, IL18RAP, IL19, IL1A, IL1B, IL1R1, IL1R2, IL1RAP, IL1RN, IL2, IL20, IL20RA, IL20RB, IL21, IL21R, IL22, IL22RA1, IL22RA2, IL23A, IL23R, IL24, IL25, IL26, IL27, IL27RA, IL2RA, IL2RB, IL2RG, IL3, IL31RA, IL32, IL33, IL33R, IL34, IL36A, IL36B, IL36G, IL36R, IL36RN, IL37, IL38, IL3RA, IL4, IL4R, IL5, IL5RA, IL6, IL6R, IL6ST, IL7, IL7R, IL9, IL9R, ILK, INHA, INHBA, INHBB, INHBC, INHBE, INPP5D, INS, INSL3, INSL4, INSL5, INSL6, INSR, IREB2, IRF1, IRF3, IRF5, IRF7, IRF9, ISG15, ISG20, ISG20L2, ITGAL, ITGAV, ITGB2, ITK, JAG1, JAG2, JAK1, JAK2, JUN, JUND, KCNH2, KDR, KIR2DL1, KIR2DL2, KIR2DL3, KIR2DL4, KIR2DL5A, KIR2DS1, KIR2DS3, KIR2DS4, KIR2DS5, KIR3DL1, KIR3DL3, KITLG, KL, KLKB1, KLRC3, KLRC4, KLRD1, KNG1, KRAS, LACRT, LALBA, LANCL1, LAT, LBP, LCK, LCN1, LCN10, LCN12, LCN15, LCN2, LCN6, LCN8, LCNL1, LCP2, LEAP2, LECT2, LEFTY1, LEP, LEPR, LGMN, LGR4, LGR5, LGR6, LHCGR, LIF, LIFR, LILRB3, LIMS1, LMBR1, LMBR1L, LPA, LRP1, LRSAM1, LTA, LTB, LTB4R, LTB4R2, LTBP1, LTBP2, LTBP3, LTBP4, LTBR, LTF, LYN, LYZ, MALT1, MANF, MAP2K1, MAP2K2, MAP3K14, MAP3K8, MAPK1, MAPK14, MAPK3, MAPK8, MAPT, MARCO, MASP1, MASP2, MAVS, MBL2, MC1R, MC2R, MC3R, MC4R, MCHR1, MCHR2, MDK, MET, MIA, MICA, MICB, MIF, MLN, MLNR, MMP12, MMP9, MPL, MPO, MR1, MSR1, MSTN, MTNR1A, MTNR1B, MUC4, MUC5AC, MX1, MX2, NAMPT, NCK1, NCK2, NCOR2, NCR1, NCR2, NCR3, NDP, NDRG1, NEDD4, NENF, NEO1, NFAT5, NFATC1, NFATC2, NFATC3, NFATC4, NFKB1, NFKBIA, NFKBIB, NFKBIE, NFKBIZ, NFYA, NFYB, NFYC, NGF, NGFR, NLRX1, NMB, NMBR, NOD1, NOD2, NODAL, NOS1, NOS2, NOX1, NOX3, NOX4, NOX5, NPFF, NPPA, NPPB, NPPC, NPR1, NPR3, NPY, NR0B1, NR0B2, NR1D2, NR1H2, NR1H3, NR1H4, NR1I2, NR1I3, NR2C1, NR2C2, NR2E1, NR2E3, NR2F1, NR2F2, NR2F6, NR3C1, NR3C2, NR4A1, NR4A2, NR4A3, NR5A1, NR5A2, NR6A1, NRAS, NRG1, NRG2, NRG3, NRG4, NRP1, NRP2, NRTN, NTF3, NTS, NUDT6, OAS1, OASL, OBP2A, OBP2B, OGFR, OGN, OLR1, OPRD1, OPRK1, OPRL1, OPRM1, ORM1, OSGIN1, OSM, OSMR, OXT, OXTR, PAEP, PAK1, PAK2, PAK3, PAK4, PAK6, PCSK1, PCSK2, PDCD1, PDGFA, PDGFB, PDGFC, PDGFD, PDGFRA, PDGFRB, PDGFRL, PDIA2, PDIA3, PDK1, PDYN, PENK, PF4, PF4V1, PGC, PGF, PGLYRP1, PGLYRP2, PGLYRP3, PGLYRP4, PGR, PGRMC2, PI15, PI3, PIK3CA, PIK3CB, PIK3CD, PIK3CG, PIK3R1, PIK3R2, PIK3R3, PIK3R5, PLA2G2A, PLAU, PLAUR, PLCG1, PLCG2, PLSCR1, PLTP, PLXNA1, PLXNA2, PLXNA3, PLXNA4, PLXNB1, PLXNB2, PLXNB3, PLXNC1, PLXND1, PMCH, PML, PMP2, PNOC, POMC, PPARA, PPARD, PPARG, PPBP, PPIA, PPP3CA, PPP3CB, PPP3CC, PPP3R1, PPP3R2, PPP4C, PPY, PRDX1, PRDX2, PRF1, PRKCA, PRKCB, PRKCG, PRKCQ, PRL, PRLH, PRLHR, PRLR, PROC, PROCR, PROK1, PROK2, PRTN3, PSMB8, PSMC1, PSMC2, PSMC3, PSMC4, PSMC5, PSMC6, PSMD1, PSMD10, PSMD11, PSMD13, PSMD14, PSMD2, PSMD3, PSMD4, PSMD5, PSMD6, PSMD7, PSMD8, PSME1, PSME3, PSPN, PTAFR, PTGDR, PTGDR2, PTGDS, PTGER1, PTGER2, PTGER3, PTGER4, PTGFR, PTGS2, PTH, PTH1R, PTH2, PTH2R, PTHLH, PTK2, PTK2B, PTN, PTPN11, PTPN6, PTPRC, PTX3, PYY, R3HDML, RABEP1, RABEP2, RAC1, RAC2, RAC3, RAET1E, RAF1, RARA, RARB, RARG, RASGRP1, RASGRP3, RBP1, RBP2, RBP4, RBP5, RBP7, REG1A, REG3G, RELA, RELB, RETN, RETNLB, RFX5, RFXANK, RFXAP, RHOA, RIGI, RLN1, RLN2, RLN3, RNASE2, RNASE3, RNASE7, RNASEL, ROBO1, ROBO2, ROBO3, RORA, RORB, RORC, RSAD2, RXFP1, RXFP2, RXFP3, RXRA, RXRB, RXRG, S100A1, S100A10, S100A11, S100A12, S100A13, S100A14, S100A16, S100A2, S100A3, S100A5, S100A6, S100A7, S100A7A, S100A8, S100A9, S100B, S100G, S100P, S100Z, S1PR1, S1PR2, SCG2, SCGB3A1, SCT, SCTR, SDC1, SDC2, SDC3, SDC4, SECTM1, SEMA3A, SEMA3B, SEMA3C, SEMA3D, SEMA3E, SEMA3F, SEMA3G, SEMA4A, SEMA4B, SEMA4C, SEMA4D, SEMA4F, SEMA4G, SEMA5A, SEMA5B, SEMA6A, SEMA6B, SEMA6C, SEMA6D, SEMA7A, SEMG1, SEMG2, SERPINA3, SERPIND1, SFTPD, SH2D1A, SH2D1B, SH3BP2, SHC1, SHC2, SHC3, SHC4, SKIC2, SLC10A2, SLC11A1, SLC22A17, SLC29A3, SLC40A1, SLIT1, SLIT2, SLPI, SLURP1, SOCS1, SOCS3, SOD1, SORT1, SOS1, SOS2, SP1, SPAG11A, SPINK5, SPP1, SRC, SST, SSTR1, SSTR2, SSTR5, STAB2, STAT1, STAT3, STC1, STC2, SYK, SYTL1, TAC1, TACR1, TANK, TAP1, TAP2, TAPBP, TAPBPL, TBK1, TCF7L2, TEC, TEK, TFR2, TFRC, TG, TGFA, TGFB1, TGFB2, TGFB3, TGFBR1, TGFBR2, TGFBR3, THBS1, THPO, THRA, THRB, TIE1, TINAGL1, TK2, TLR1, TLR2, TLR3, TLR4, TLR7, TLR8, TMPRSS6, TMSB10, TMSB15B, TMSB4X, TMSB4Y, TNC, TNF, TNFAIP3, TNFRSF10A, TNFRSF10B, TNFRSF10C, TNFRSF10D, TNFRSF11A, TNFRSF11B, TNFRSF12A, TNFRSF13B, TNFRSF13C, TNFRSF14, TNFRSF17, TNFRSF18, TNFRSF19, TNFRSF1A, TNFRSF1B, TNFRSF21, TNFRSF25, TNFRSF4, TNFRSF8, TNFRSF9, TNFSF10, TNFSF11, TNFSF13, TNFSF13B, TNFSF14, TNFSF15, TNFSF18, TNFSF4, TNFSF8, TNFSF9, TOR2A, TPM2, TRAF3, TRH, TRHR, TRIM22, TRIM27, TRIM5, TRPC4AP, TSHB, TSHR, TSLP, TUBB3, TXK, TXLNA, TYK2, TYMP, TYROBP, UBR1, UBXN1, UCN, UCN2, UCN3, ULBP1, ULBP2, ULBP3, UMODL1, UNC93B1, UTS2, UTS2B, VAV1, VAV2, VAV3, VCAM1, VDR, VEGFA, VEGFB, VEGFC, VGF, VIM, VIP, VIPR1, VIPR2, WFDC2, WFIKKN1, WNT5A, XCL1, XCR1, ZAP70, ZC3HAV1, ZC3HAV1L, ZYX

Column: Table2.xlsx-FerDEGs-Unnamed_0
Caption: Click here for additional data file
Genes (155): ABCC1, ACO1, ACSF2, ACSL3, ACSL4, ACVR1B, AIFM2, AKR1C1, AKR1C3, ALOX12, ALOX12B, ALOX15, ALOX15B, ALOX5, ALOXE3, ANO6, ATF3, ATF4, ATG13, ATG16L1, ATG3, ATG4D, ATG5, ATG7, ATM, BACH1, BAP1, BECN1, BID, BMAL1, BRD4, CA9, CAV1, CBS, CD44, CDKN1A, CDKN2A, CDO1, CHAC1, CHMP5, CHMP6, CISD1, CISD2, CS, CYBB, DNAJB6, DPP4, DUOX1, DUOX2, EGFR, EGLN2, ELAVL1, EMC2, ENPP2, EPAS1, FADS2, FANCD2, FBXW7, FH, FLT3, FTH1, G6PD, GABARAPL1, GABARAPL2, GCH1, GCLC, GLS2, GOT1, GPX4, HELLS, HIF1A, HILPDA, HMGB1, HMOX1, HRAS, HSF1, HSPA5, HSPB1, IDH1, IFNG, IREB2, ISCU, JUN, KEAP1, KRAS, LAMP2, LONP1, LPCAT3, LPIN1, MAP1LC3A, MAPK1, MAPK14, MAPK3, MAPK8, MAPK9, MIOX, MT1G, MTDH, MTOR, MUC1, MYB, NCOA4, NF2, NFE2L2, NFS1, NOX1, NOX3, NOX4, NOX5, NQO1, NRAS, PANX1, PEBP1, PGD, PHKG2, PIK3CA, PLIN2, PML, PRDX6, PRKAA1, PRKAA2, PROM2, RB1, RPL8, SAT1, SCD, SCP2, SESN2, SIRT1, SLC1A5, SLC38A1, SLC3A2, SLC40A1, SLC7A11, SNX4, SOCS1, SQSTM1, SRC, STAT3, TF, TFR2, TFRC, TGFBR1, TLR4, TMBIM4, TNFAIP3, TP53, TP63, ULK1, ULK2, VDAC2, WIPI1, WIPI2, YY1AP1, ZFP36
